Source: Rummagene, which extracts columns of genes from supplementary tables. Genes are given as human symbols even where the study used another organism, and not in the table's order.

Genes (7): CD4 XRCC1 RAD18 OGG1 CD70 NEIL3 CD8A
Column: HEM3-10-e70525-s001.pdf-7-Extension_cohort

Paper: PMC13733361
